Gene lists read by software from the paper's tables and supplementary files (Rummagene). Names were converted to human gene symbols, whatever the organism studied; row order is not kept.

Genes (10): GYS1, LRPPRC, NCKAP1, NDUFA11, NDUFS1, NUBPL, OXSM, RPN1, SLC3A2, SLC7A11
Column: main.nxml-Table_1-ID; mmc1.docx-1-ID

Paper: PMC10999374
